Source: Rummagene, which extracts columns of genes from supplementary tables. Genes are given as human symbols even where the study used another organism, and not in the table's order.

Genes (35): BARD1, BRAF, BRCA1, CAMK2A, CDK1, CDK2, CDK3, CDK5, CILK1, CLK1, CLK2, CLK3, CLK4, GRK1, GRK2, GRK3, GRK4, GRK5, GRK6, GRK7, HIPK2, MAK, MAPK1, MAPK3, MAPK7, MCPH1, MDC1, MOK, NLK, PAXIP1, PLK1, PRKCB, RAF1, ROCK1, SGK1
Column: 41598_2019_47245_MOESM9_ESM.xlsx-TableS8_csv-Kinase_Phosphatase_Phospho-binding_domain
Caption: this study, SPRY4 S125 was also predicted to be a BRAF substrate (Supplementary Table **S8**)  Supplementary table 8

Genes (22): AGFG1, AHNAK, AKT1S1, ARHGAP17, BAG3, CFL1, CFL2, CHAMP1, DSTN, ERC1, GTF2I, IRF2BPL, IRS2, NEDD4L, PACSIN3, SH3PXD2A, SPRY4, SRRM2, TANC2, TSC2, UBAP2L, ZYX
Column: 41598_2019_47245_MOESM9_ESM.xlsx-TableS8_csv-Target_description
Caption: this study, SPRY4 S125 was also predicted to be a BRAF substrate (Supplementary Table **S8**)  Supplementary table 8

Genes (49): AKT1, AKT2, AKT3, BARD1, BRAF, BRCA1, CAMK2A, CDK1, CDK2, CDK3, CDK5, CHUK, CILK1, CLK1, CLK2, CLK3, CLK4, CSNK1A1, CSNK2A1, CSNK2A2, GRK1, GRK2, GRK3, GRK4, GRK5, GRK6, GRK7, HIPK2, MAK, MAPK1, MAPK3, MAPK7, MCPH1, MDC1, MOK, NLK, PAXIP1, PLK1, PRKCB, RAF1, ROCK1, SFN, SGK1, YWHAB, YWHAE, YWHAG, YWHAH, YWHAQ, YWHAZ
Column: 41598_2019_47245_MOESM9_ESM.xlsx-TableS8_csv-Kinase_Phosphatase_Phospho-binding_domain_description
Caption: this study, SPRY4 S125 was also predicted to be a BRAF substrate (Supplementary Table **S8**)  Supplementary table 8

Genes (680): ABCC4, ABI1, ABLIM3, ACACA, ACLY, ACTL6A, ADAM17, ADAM9, ADD1, ADSL, AFF1, AGFG1, AHNAK, AKAP12, AKAP13, AKAP17A, AKAP8, AKT1S1, ALDOA, ALOX5, AP3D1, APBB1, AR, ARHGAP1, ARHGAP17, ARHGAP21, ARHGAP35, ARHGAP5, ARHGDIA, ARHGEF2, ARID1A, ARRB1, ASAP2, ASB2, ATF2, ATF7, ATG16L1, ATN1, ATP1A1, ATP2A2, ATP7A, ATRX, ATXN1L, BAG3, BAG6, BAZ1B, BBX, BCL2, BCL2L11, BCL6, BCL9, BCL9L, BCR, BLVRA, BMF, BOD1L1, BRAF, BRD1, BRD2, BRD4, BRPF1, BSDC1, C2CD2L, CAD, CALD1, CALU, CANX, CAP1, CAPN2, CAPZA2, CASC3, CASP2, CASP8, CASP9, CAV1, CBX5, CCAR2, CCDC86, CCNB1, CCNK, CCNT2, CCP110, CCT3, CCT6A, CD2BP2, CDC20, CDC42EP4, CDCA5, CDK16, CDK17, CDK18, CDK2, CDKN1A, CDKN1B, CDS2, CEBPA, CEBPB, CEBPZ, CENPB, CENPC, CENPE, CENPF, CEP152, CEP43, CEP55, CETN2, CHAF1A, CHAF1B, CHD2, CHD3, CIC, CIITA, CIT, CLASP1, CLIP1, CLK1, CLNS1A, COIL, COPE, CPD, CSNK2A1, CSNK2B, CSTF3, CTDSPL2, CTNNB1, CTNND1, CTPS1, CTTN, CTTNBP2NL, DAPK1, DAZAP1, DBNL, DEK, DENND1A, DHX16, DHX9, DKC1, DLG2, DNAJB6, DNMT1, DOCK5, DPM1, DUSP1, DUSP16, DUSP5, DUSP6, DUT, DYNC1LI2, EEF1B2, EEF1D, EFNB2, EGFR, EIF2AK2, EIF2S1, EIF2S2, EIF3E, EIF4A3, EIF4B, EIF4EBP1, EIF4G2, EIF4G3, EIF5B, ELF1, ELK1, ELL, EP300, EPB41, EPHA2, EPN2, EPRS1, EPS15, EPS8, ERCC5, ERCC6, ERF, ESPL1, ESR1, ETS1, ETV3, ETV6, EWSR1, EXOC7, EYA4, FAM193A, FASN, FGD1, FGFR1, FKBP3, FKBP5, FLNA, FOS, FOXD2, FOXK1, FOXK2, FOXO3, FRYL, FXR1, FXR2, GAB1, GAB2, GATA6, GFPT2, GIGYF2, GLI3, GNG2, GNG5, GNL1, GOLGA4, GOLGA5, GORASP2, GRB10, GSK3B, GTF2F1, GTF2I, GTF3C1, GTPBP1, H1-2, H1-3, H1-4, H1-5, H4C1, HADHA, HCFC1, HDAC4, HDAC6, HDGF, HDGFL2, HDLBP, HELZ, HERC2, HIF1A, HIVEP1, HMGA1, HMGA2, HMGCS1, HNRNPA1, HNRNPA2B1, HNRNPA3, HNRNPF, HNRNPH1, HNRNPK, HNRNPL, HNRNPU, HOXC9, HSF1, HSPA4, HSPB8, HSPD1, HTATSF1, HTT, IER3, IGF2R, ILF3, IMPDH2, IRF2BP2, IRS1, IRS2, ITGB4, ITPKB, ITPRID2, JUND, KANK1, KANK2, KARS1, KATNA1, KATNIP, KDM1A, KDM5A, KDM5C, KGD4, KIF23, KIF5B, KLF3, KMT2A, KPNA4, KPNA6, KRT8, L1CAM, LARP7, LAT, LATS1, LBH, LCK, LIFR, LIG3, LIMA1, LIMCH1, LMNA, LMNB1, LRCH4, LRRC41, LUC7L3, LYL1, LYN, M6PR, MACF1, MACROH2A1, MAFA, MAGEA11, MAP1B, MAP2K1, MAP3K7, MAPK1, MAPK14, MAPK3, MAPK7, MAPKAPK2, MAPKAPK5, MAPT, MARCKS, MARCKSL1, MAZ, MBD3, MBP, MCL1, MCM3, MCM3AP, MCTS1, MED1, MED14, MED26, MEF2A, MFAP1, MITF, MKI67, MKNK1, MLLT6, MORC2, MRTFA, MRTFB, MSH6, MYB, MYC, MYCBP2, MYH10, MYLK, MYO9B, N4BP1, NAA10, NASP, NBN, NCAPD2, NCBP1, NCF1, NCF2, NCK1, NCOA1, NCOA2, NCOA6, NCOR1, NDEL1, NDRG3, NEDD4L, NEFL, NELFA, NELFE, NEMF, NES, NF1, NFATC1, NFATC4, NIBAN1, NIBAN2, NIFK, NMT1, NOP14, NOP2, NOP56, NOS2, NOTCH2, NOX5, NOXA1, NPHP4, NPM1, NR2C2, NR2F6, NR3C1, NR4A1, NR4A2, NRDC, NSD2, NSUN2, NUCLEOLIN, NUP153, NUP160, NUP214, NUP50, NUP98, OGA, OPTN, OSBP, OXR1, OXSR1, PAFAH1B2, PAK2, PAK4, PALLD, PARP1, PBX2, PCBP1, PCBP2, PCIF1, PCM1, PCNT, PDCD4, PDE4B, PDE4C, PDE4D, PDHA1, PDIA6, PDX1, PEX19, PFKP, PGAM1, PGM1, PGM3, PGR, PGRMC2, PHAX, PHF14, PHF2, PIP5K1C, PITPNM1, PKM, PKN2, PLA2G4A, PLCB1, PLEC, PML, POLR1G, POLR2A, POU3F2, POU5F1, PPARG, PPFIA1, PPFIBP1, PPIG, PPIP5K2, PPP1R12A, PPP1R2, PPP1R3D, PPP6R3, PRDX6, PRKAR1B, PRKD3, PRKDC, PRMT3, PRP4K, PRPF3, PRPSAP2, PRRC2A, PSIP1, PSMA5, PSMD2, PTBP1, PTDSS1, PTMS, PTPN12, PTPN13, PTPN2, PTPN7, PUM1, PXN, RAB3GAP1, RAB5A, RAB7A, RAB8A, RAB9A, RAF1, RAI14, RANBP2, RARG, RB1, RBL1, RBM25, RBM34, RBM5, RBMX, RBPJ, RFC1, RFX1, RGS19, RING1, RNASEH1, RNF113A, RO60, RORA, RPA1, RPL12, RPL4, RPLP0, RPLP1, RPLP2, RPS14, RPS27, RPS3, RPS6, RPS6KA1, RPS6KA3, RPS6KA5, RPS6KB1, RPTOR, RRAS2, RRM2, RRN3, RRP8, RSF1, RSL1D1, RTN3, RUNX1, RUNX2, RXRA, SASH1, SCAF4, SCAMP3, SEC22B, SEC31A, SEC61B, SERBP1, SET, SETD1A, SF3B1, SF3B2, SFSWAP, SGTA, SH2B1, SIPA1L3, SLC16A1, SLC20A2, SLC4A2, SLC6A4, SLC7A11, SLC9A1, SMAD1, SMAD2, SMAD3, SMARCA2, SMARCA4, SMARCA5, SMC4, SMIM13, SNAPIN, SNRNP70, SNRPD2, SNTB2, SON, SORBS3, SOS1, SOX10, SOX5, SP1, SP3, SPAG1, SPAG9, SPHK1, SPHK2, SPTBN1, SPTBN2, SREBF1, SREBF2, SRP72, SRPK2, SRRM1, SRSF10, SRSF4, SRSF6, SRSF9, SSB, SSR1, SSRP1, STAT1, STAT3, STAT5A, STIM1, STK10, STK3, STMN1, STRIP1, STRN, STX4, STX7, SULT4A1, SUMO1, SUPT16H, SURF6, SVIL, SYN3, SYNGR2, TACC2, TAF6, TAGLN2, TAL1, TAL2, TCEA1, TCF3, TCOF1, TERF1, TFE3, TGOLN2, TGS1, TH, THRB, TJP1, TKT, TLE3, TMCC1, TMEM115, TMF1, TMPO, TNRC18, TNS3, TOB1, TOMM70, TOP1, TOP2A, TOP2B, TP53, TP53BP1, TP53BP2, TPD52L2, TPPP, TPR, TRA2B, TRAFD1, TRIM28, TRIM3, TRIM33, TRIO, TSC2, TSC22D4, TTK, TWIST1, U2AF2, U2SURP, UBA1, UBE2J1, UBL4A, UBR4, UBXN7, UFD1, ULK1, UNC13B, UNG, USP1, USP8, UTP20, UTRN, VAMP4, VAPB, VDAC2, VIM, WASF2, WASHC2C, WDHD1, WDR20, WDR46, WDR62, WFS1, WWC1, XPC, XRCC1, XRCC6, YAP1, YBX1, YBX3, YJU2B, YWHAZ, ZBED4, ZBED6, ZBTB1, ZBTB7A, ZC3H11A, ZFAND5, ZFC3H1, ZKSCAN1, ZNF217, ZNF609, ZRANB2, ZYX, ZZEF1
Column: 41598_2019_47245_MOESM10_ESM.xlsx-TableS9_csv-genename
Caption: unique phosphorylation sites (on 707 unique proteins) reported to be ERK effectors (Supplementary Table **S9**)  Supplementary table 9

Genes (16): BARD1, BRCA1, CDK1, CDK2, CDK3, CDK5, CILK1, MAK, MAPK1, MAPK3, MAPK7, MCPH1, MDC1, MOK, NLK, PAXIP1
Column: 41598_2019_47245_MOESM5_ESM.xlsx-TableS4_csv-Kinase_Phosphatase_Phospho-binding_domain; 41598_2019_47245_MOESM5_ESM.xlsx-TableS4_csv-Kinase_Phosphatase_Phospho-binding_domain_description
Caption: were found to have ERK1 or ERK2 as the highest KinomeXplorer prediction (Supplementary Table **S4**)  Supplementary table 4

Genes (11): AKAP12, ARHGAP5, DOCK5, GIGYF2, NUP153, RPRD2, RPS6KA1, RPS6KA3, SMC4, SRP72, TPR
Column: 41598_2019_47245_MOESM5_ESM.xlsx-TableS4_csv-Target_description
Caption: were found to have ERK1 or ERK2 as the highest KinomeXplorer prediction (Supplementary Table **S4**)  Supplementary table 4

Genes (6): MAPK1, MAPK3, NUP153, RPS6KA1, STMN1, TPR
Column: 41598_2019_47245_MOESM3_ESM.xlsx-TableS2_csv-A375_30_mins_treatment
Caption: inhibitor treatment as well as phosphorylation sites on the ERK proteins themselves (Supplementary Table **S2**)  Supplementary table 2

Paper: PMC6659682
